Paper: PMC6951489
Source: Rummagene, which extracts columns of genes from supplementary tables. Genes are given as human symbols even where the study used another organism, and not in the table's order.

Column: mmc1.docx-0-Gene_Name
Genes (5): ECE1, EDN2, EDN3, EDNRA, EDNRB
